Paper: PMC10022497 (part 2 of 2)
Gene lists read by software from the paper's tables and supplementary files (Rummagene). Names were converted to human gene symbols, whatever the organism studied; row order is not kept.

Column: Table4.XLSX-Top_10_genes-Gene_Symbol
Genes (10): CORIN CXCR4 FGL2 HES1 HEY2 QPRT RDH10 RSPO2 SYNPO TBXAS1

Column: Table1.XLSX-H69MIXvsH69CT_2FC_0_05P-Gene_Symbol
Genes (658): ABCB6 ABCC3 ABCC4 ABCG1 ABLIM3 ACO1 ACSS3 ACTA2 ACTG2 ADAM12 ADAM28 ADAMTS1 ADAMTS12 ADAMTS5 ADCYAP1 ADGRE5 ADGRG6 ADM AHNAK AHNAK2 AHR AIG1 AKAP12 AKR1C2 ALDH1L2 ALPK2 ANGPT1 ANO10 ANPEP ANTXR1 ANTXR2 ANXA1 ANXA11 ANXA5 ANXA6 AOX1 APCDD1 APLF APOBEC3C APOM ARHGAP24 ARRB1 ARSB ASCL1 ATF3 ATL3 ATP11A ATP2A3 ATP2B4 ATP8B1 AXIN2 AXL BCLAF1 BDH1 BDKRB1 BEX3 BGN BST1 C17orf58 C1S C1orf54 C2CD4A CALCOCO2 CALD1 CAMK2N1 CAPN2 CAPN6 CASP4 CAV1 CAV2 CAVIN1 CCDC3 CCL2 CCN1 CCN2 CCNA1 CCND1 CCND2 CD109 CD274 CD4 CD44 CD55 CD59 CD68 CD9 CDH11 CDH13 CDH23 CDK14 CEACAM1 CEMIP2 CEP72 CER1 CERCAM CFAP251 CFAP95 CFH CHGA CHRNB4 CLDN1 CLMP CMTM7 CNN1 CNN2 CNTN2 COBLL1 COL11A1 COL12A1 COL1A1 COL1A2 COL4A1 COL5A1 COL5A2 COL6A1 COL6A2 COL6A3 COL8A1 COLGALT2 COPZ2 CORO1A COTL1 COX7A1 CPA4 CPED1 CPVL CRIM1 CRYAB CSRP1 CTBP2 CTSB CTSL CTSO CTSZ CTTNBP2NL CXCL12 CYBRD1 CYP27A1 CYP7B1 DAAM1 DAB2 DCBLD1 DCBLD2 DCN DDAH1 DDC DDIT3 DDR2 DEPTOR DGCR8 DIAPH2 DIPK1A DKK1 DKK3 DLK1 DLL1 DLX3 DNAAF9 DOCK1 DRAM1 DROSHA DSEL DUSP23 DUSP3 DUSP4 DUSP5 DUSP6 ECM1 EDN1 EDN2 EDNRA EEF1A2 EFEMP1 EFEMP2 EGFR EGR1 EHD2 EID3 ELF3 ELK3 ELL2 ELMO1 EMB EML5 EMP1 EMP2 ENG ENPP1 EPAS1 EPB41L2 EPHX1 ERAP2 ERGIC1 ETV1 ETV4 ETV5 EXT1 F2RL2 F3 FAH FAM114A1 FAM180A FAM20C FAM43A FAN1 FAP FAS FBLN5 FBN1 FERMT2 FEZF1 FGF2 FGF5 FGF7 FGFR1 FHL2 FILIP1L FKBP10 FKBP14 FLNC FMN1 FN1 FOSL1 FRMD3 FRMD6 FRMPD4 FRZB FST FXYD1 FXYD5 GABARAPL1 GADD45G GAL GALNT10 GALNT14 GALNT2 GALNT5 GALNT6 GAS6 GASK1B GBP3 GLIPR1 GLIS3 GNG11 GNG12 GPR155 GPR3 GPR83 GPX3 GPX8 GRAMD1B GREM1 GRIN3A GRIP2 GRK5 GRN GRPR GSTO1 GTF2IRD1 GYG1 HACD1 HAS2 HDAC4 HEBP1 HEG1 HERC4 HES1 HLA-C HLA-DMA HLA-E HMOX1 HNRNPF HOMER1 HPGD HSD11B1 HSD11B2 HSPB6 HSPG2 HTR3A HTRA1 ID1 IER3 IFI16 IFIT2 IFIT3 IFITM1 IFITM2 IFITM3 IGF2BP2 IGFBP3 IGFBP4 IGFBP5 IGFBP6 IGFBP7 IL17RD IL1B IL1RAP IL6 IL6ST IL7R INHBA INSYN2B ISYNA1 ITGA2 ITGA3 ITGA5 ITGB1 ITGB5 ITGBL1 ITM2B ITM2C JAM2 JAM3 JCAD KCNK1 KDELR3 KEAP1 KIF5B KLF4 KLHL5 KRT19 KRTAP1-5 LAMC2 LASP1 LAYN LBH LDLRAP1 LDOC1 LGALS1 LGALS3 LGR6 LHFPL2 LHFPL6 LIPA LIX1L LMNA LMO7 LOX LOXL1 LPAR1 LPCAT2 LPP LPXN LRMDA LRP1 LRP10 LRP1B LRRC17 LRRC43 LRRC8C LTBP1 LTBP2 LTO1 LUM LUZP2 LXN MAP3K7CL MASP1 MBNL1 MCFD2 MCTP1 ME1 MEDAG MFGE8 MFSD1 MGAM2 MICA MMP1 MMP14 MMP2 MMP3 MOB1B MOXD1 MPO MRAS MRC2 MSN MSRB2 MSRB3 MT1E MT1M MXRA5 MXRA8 MYBPC1 MYL9 MYLK MYO1B MYOCD MYOF NABP1 NALCN NAV2 NAV3 NCEH1 NECTIN2 NEUROD1 NEXN NFASC NHLH1 NID1 NID2 NPAS2 NPHP3 NRG1 NRP1 NRP2 NT5E NTF3 NTN4 NUPR1 OGA OLFM3 OLR1 OR6C1 OR8K5 ORAI1 OSMR OSTF1 OVOL2 P3H1 P3H2 P4HA1 P4HA2 PAMR1 PAPPA PAPSS2 PARP16 PARP8 PAX4 PCDH19 PCGF2 PCOLCE PCSK1 PCYOX1 PDCD1LG2 PDE1C PDGFRA PDGFRB PEA15 PHLDA2 PHYH PIM1 PKHD1L1 PLAT PLAU PLEK2 PLEKHA8 PLEKHH2 PLLP PLOD1 PLPP3 PLTP PLXDC2 PLXNA2 PMP22 PON2 PPARD PPARG PPP1R2C PPP2R2B PRELID2 PROCR PRR16 PRRX1 PRSS3 PSG1 PSG4 PSG5 PSG8 PSG9 PSMG3 PTGER2 PTGFR PTGR1 PTGS1 PTGS2 PTPN14 PXDC1 PXDN PYGL QSOX1 RAB26 RAB34 RAB3B RAB8B RALB RASSF9 RBMS2 RBMS3 RBPMS RCN3 RECK REST RFLNB RGS4 RHOC RHOJ RIN2 RND3 ROR2 RPH3A RPS6KA2 RRAS RRAS2 RRBP1 RUSC2 S100A10 S100A16 S100A3 SAMD9L SCARA3 SCG5 SCNN1G SCP2 SDC1 SDC4 SELENOM SELENOP SELENOW SEMA3A SEMA5A SERPINB2 SERPINB6 SERPINB7 SERPINE1 SERPINE2 SERPING1 SERPINH1 SESN3 SEZ6L SFRP1 SGIP1 SH3BGRL SH3BGRL3 SH3D19 SH3KBP1 SHC1 SLC14A1 SLC16A2 SLC16A4 SLC1A1 SLC25A37 SLC25A43 SLC2A14 SLC2A3 SLC4A4 SLFN11 SMAD3 SMAD6 SMAGP SMURF2 SP100 SP110 SP140L SPARC SPATA21 SPATS2L SPOCD1 SPOCK1 SPRED1 SPRED2 SPRED3 SPRY1 SPRY4 SPTSSB SRGN SRPX2 SSPN STAMBPL1 STARD13 STAT1 STEAP2 STING1 STK17A STOM SUCNR1 SULF1 SYNDIG1 SYNPO TACC1 TAGLN TAS2R4 TBX4 TBX5 TCEAL8 TCEAL9 TENM4 TFF3 TFPI TFPI2 TGFB1 TGFB1I1 TGFBI TGFBR2 TGM2 THBS1 THBS2 THY1 TIMP1 TIMP3 TLR4 TM7SF3 TMEM171 TMEM184A TMEM200A TMEM42 TMEM45A TMEM45B TMEM47 TMEM63C TMTC1 TNF TNFRSF10D TNFRSF11B TNFSF15 TNFSF4 TNS3 TPM1 TPM2 TPM4 TPPP3 TRAM2 TRHDE TRIB3 TRIM22 TRIM55 TRIP10 TRPA1 TTC23L UACA UBASH3B UBE2E2 UBE2L6 VAMP3 VCAM1 VCAN VCL VDR VEGFC VIM VPS11 WASF3 WFDC1 WIPI1 WLS WNT5A XYLT1 YAP1 YBX3 YES1 ZDHHC11B ZDHHC22 ZEB1 ZEB2 ZFP36L1 ZNF217 ZNF721 ZYX

Column: Table1.XLSX-DEG-Gene_Symbol
Genes (634): ABCB6 ABCC3 ABCC4 ABCG1 ABLIM3 ACO1 ACSS3 ACTA2 ACTG2 ADAM12 ADAMTS1 ADAMTS12 ADAMTS5 ADCYAP1 ADGRE5 ADGRG6 ADM AHNAK AHNAK2 AHR AIG1 AKAP12 AKR1C2 ALDH1L2 ALPK2 ANGPT1 ANO10 ANPEP ANTXR1 ANTXR2 ANXA1 ANXA11 ANXA5 ANXA6 AOX1 APCDD1 APLF APOBEC3C ARHGAP24 ARRB1 ARSB ASCL1 ATF3 ATL3 ATP2A3 ATP2B4 ATP8B1 AXIN2 AXL BDH1 BDKRB1 BEX3 BGN BST1 C17orf58 C1S C1orf54 C2CD4A CALCOCO2 CALD1 CAMK2N1 CAPN2 CAPN6 CASP4 CAV1 CAV2 CAVIN1 CCDC3 CCL2 CCN1 CCN2 CCNA1 CCND1 CCND2 CD109 CD274 CD4 CD44 CD55 CD59 CD68 CD9 CDH11 CDH13 CDH23 CDK14 CEACAM1 CEMIP2 CER1 CERCAM CFAP251 CFAP95 CFH CHGA CHRNB4 CLDN1 CLMP CMTM7 CNN1 CNN2 CNTN2 COBLL1 COL11A1 COL12A1 COL1A1 COL1A2 COL4A1 COL5A1 COL5A2 COL6A1 COL6A2 COL6A3 COL8A1 COLGALT2 COPZ2 CORO1A COTL1 COX7A1 CPA4 CPED1 CPVL CRIM1 CRYAB CSRP1 CTSB CTSL CTSO CTSZ CTTNBP2NL CXCL12 CYBRD1 CYP27A1 CYP7B1 DAAM1 DAB2 DCBLD1 DCBLD2 DCN DDAH1 DDC DDIT3 DDR2 DEPTOR DIAPH2 DIPK1A DKK1 DKK3 DLK1 DLL1 DLX3 DNAAF9 DOCK1 DRAM1 DSEL DUSP23 DUSP3 DUSP4 DUSP5 DUSP6 ECM1 EDN1 EDN2 EDNRA EEF1A2 EFEMP1 EFEMP2 EGFR EGR1 EHD2 EID3 ELF3 ELK3 ELL2 ELMO1 EMB EML5 EMP1 EMP2 ENG ENPP1 EPAS1 EPB41L2 EPHX1 ERAP2 ERGIC1 ETV1 ETV4 ETV5 EXT1 F2RL2 F3 FAH FAM114A1 FAM180A FAM43A FAN1 FAP FAS FBLN5 FBN1 FERMT2 FEZF1 FGF2 FGF5 FGF7 FGFR1 FHL2 FILIP1L FKBP10 FKBP14 FLNC FMN1 FN1 FOSL1 FRMD3 FRMD6 FRMPD4 FRZB FST FXYD1 FXYD5 GABARAPL1 GADD45G GAL GALNT10 GALNT14 GALNT2 GALNT5 GALNT6 GAS6 GASK1B GBP3 GLIPR1 GLIS3 GNG11 GNG12 GPR155 GPR3 GPR83 GPX3 GPX8 GRAMD1B GREM1 GRIN3A GRIP2 GRK5 GRPR GSTO1 GTF2IRD1 GYG1 HACD1 HAS2 HEBP1 HEG1 HERC4 HES1 HLA-C HLA-DMA HLA-E HMOX1 HOMER1 HPGD HSD11B1 HSD11B2 HSPB6 HSPG2 HTR3A HTRA1 ID1 IER3 IFI16 IFIT2 IFIT3 IFITM1 IFITM2 IFITM3 IGF2BP2 IGFBP3 IGFBP4 IGFBP5 IGFBP6 IGFBP7 IL17RD IL1B IL1RAP IL6 IL6ST IL7R INHBA INSYN2B ISYNA1 ITGA2 ITGA3 ITGA5 ITGB1 ITGB5 ITGBL1 ITM2B ITM2C JAM2 JAM3 JCAD KCNK1 KDELR3 KEAP1 KLF4 KLHL5 KRT19 KRTAP1-5 LAMC2 LASP1 LAYN LBH LDLRAP1 LDOC1 LGALS1 LGALS3 LGR6 LHFPL2 LHFPL6 LIPA LIX1L LMNA LMO7 LOX LOXL1 LPAR1 LPCAT2 LPP LPXN LRMDA LRP1 LRP10 LRP1B LRRC17 LRRC43 LRRC8C LTBP1 LTBP2 LUM LUZP2 LXN MAP3K7CL MASP1 MBNL1 MCFD2 MCTP1 ME1 MEDAG MFGE8 MFSD1 MGAM2 MICA MMP1 MMP14 MMP2 MMP3 MOB1B MOXD1 MRAS MRC2 MSN MSRB2 MSRB3 MT1E MT1M MXRA5 MXRA8 MYBPC1 MYL9 MYLK MYO1B MYOCD MYOF NABP1 NALCN NAV2 NAV3 NCEH1 NECTIN2 NEUROD1 NEXN NFASC NHLH1 NID1 NID2 NPAS2 NPHP3 NRG1 NRP1 NRP2 NT5E NTF3 NTN4 NUPR1 OGA OLFM3 OLR1 OR6C1 OR8K5 ORAI1 OSMR OSTF1 OVOL2 P3H1 P3H2 P4HA1 P4HA2 PAMR1 PAPPA PAPSS2 PARP16 PARP8 PAX4 PCDH19 PCGF2 PCOLCE PCSK1 PCYOX1 PDCD1LG2 PDE1C PDGFRA PDGFRB PEA15 PHLDA2 PHYH PIM1 PKHD1L1 PLAT PLAU PLEK2 PLEKHA8 PLEKHH2 PLLP PLOD1 PLPP3 PLTP PLXDC2 PLXNA2 PMP22 PON2 PPARD PPARG PPP2R2B PRELID2 PROCR PRR16 PRRX1 PRSS3 PSG1 PSG4 PSG5 PSG8 PSG9 PSMG3 PTGER2 PTGFR PTGR1 PTGS1 PTGS2 PTPN14 PXDC1 PXDN PYGL QSOX1 RAB26 RAB34 RAB3B RAB8B RALB RASSF9 RBMS2 RBMS3 RBPMS RCN3 RECK REST RFLNB RGS4 RHOC RHOJ RIN2 RND3 ROR2 RPH3A RPS6KA2 RRAS RRAS2 RRBP1 RUSC2 S100A10 S100A16 S100A3 SAMD9L SCARA3 SCNN1G SDC1 SDC4 SELENOM SELENOP SELENOW SEMA3A SEMA5A SERPINB2 SERPINB6 SERPINB7 SERPINE1 SERPINE2 SERPING1 SERPINH1 SEZ6L SFRP1 SGIP1 SH3BGRL SH3BGRL3 SH3D19 SH3KBP1 SHC1 SLC14A1 SLC16A2 SLC16A4 SLC1A1 SLC25A37 SLC25A43 SLC2A14 SLC2A3 SLC4A4 SLFN11 SMAD3 SMAD6 SMAGP SMURF2 SP100 SP110 SP140L SPARC SPATA21 SPATS2L SPOCD1 SPOCK1 SPRED1 SPRED2 SPRED3 SPRY1 SPRY4 SPTSSB SRGN SRPX2 SSPN STAMBPL1 STARD13 STAT1 STEAP2 STING1 STK17A STOM SUCNR1 SULF1 SYNDIG1 SYNPO TACC1 TAGLN TAS2R4 TBX4 TBX5 TCEAL8 TCEAL9 TENM4 TFF3 TFPI TFPI2 TGFB1 TGFB1I1 TGFBI TGFBR2 TGM2 THBS1 THBS2 THY1 TIMP1 TIMP3 TLR4 TM7SF3 TMEM171 TMEM184A TMEM200A TMEM45A TMEM45B TMEM47 TMEM63C TMTC1 TNFRSF10D TNFRSF11B TNFSF15 TNFSF4 TNS3 TPM1 TPM2 TPM4 TPPP3 TRAM2 TRHDE TRIB3 TRIM22 TRIM55 TRIP10 TRPA1 TTC23L UACA UBASH3B UBE2E2 UBE2L6 VAMP3 VCAM1 VCAN VCL VDR VEGFC VIM WASF3 WFDC1 WIPI1 WLS WNT5A XYLT1 YAP1 YBX3 YES1 ZDHHC22 ZEB1 ZEB2 ZFP36L1 ZNF217 ZYX

Column: Table1.XLSX-FDR_0_1-Gene_Symbol
Genes (352): ABCG1 ABLIM3 ACO1 ACTA2 ACTG2 ADAMTS1 ADAMTS12 AHR AIG1 AKAP12 ANGPT1 ANO10 ANPEP ANTXR1 ANXA11 ANXA5 ANXA6 APCDD1 APLF APOBEC3C ASCL1 ATL3 ATP2B4 ATP8B1 AXL BDKRB1 BEX3 C1S C2CD4A CALD1 CAMK2N1 CAPN2 CASP4 CAV1 CAV2 CAVIN1 CCL2 CCN1 CCN2 CCND1 CD109 CD44 CD68 CD9 CDH11 CDK14 CER1 CERCAM CFAP95 CFH CHGA CHRNB4 CLDN1 CLMP CNN1 CNN2 CNTN2 COL11A1 COL12A1 COL1A1 COL1A2 COL4A1 COL5A1 COL5A2 COL6A1 COL6A2 COL6A3 COPZ2 CORO1A COTL1 CPA4 CRIM1 CRYAB CSRP1 CTSB CTSZ CYBRD1 DAB2 DCBLD2 DCN DDIT3 DIAPH2 DKK1 DKK3 DLK1 DLL1 DLX3 DNAAF9 DOCK1 DRAM1 DSEL DUSP23 DUSP4 DUSP5 DUSP6 ECM1 EDNRA EFEMP1 EFEMP2 EGFR EGR1 EHD2 ELF3 EMB EMP2 ENG ENPP1 EPAS1 EPB41L2 EPHX1 ERGIC1 ETV4 ETV5 EXT1 F2RL2 F3 FAM114A1 FAM180A FAP FAS FBLN5 FBN1 FERMT2 FGF5 FGF7 FGFR1 FHL2 FILIP1L FKBP14 FN1 FOSL1 FRZB FST FXYD5 GABARAPL1 GALNT5 GAS6 GBP3 GLIPR1 GNG12 GPX8 GREM1 GRIN3A GSTO1 HACD1 HAS2 HEBP1 HES1 HLA-E HTR3A HTRA1 IFI16 IFIT3 IFITM1 IFITM2 IFITM3 IGF2BP2 IGFBP3 IGFBP4 IGFBP7 IL17RD IL1RAP IL6 IL6ST IL7R ITGA2 ITGA5 ITGB1 ITGB5 ITGBL1 ITM2C JAM3 KDELR3 KLHL5 KRTAP1-5 LAYN LBH LGALS1 LIPA LMNA LMO7 LOX LOXL1 LPAR1 LPCAT2 LPP LRP1 LRP10 LRP1B LRRC17 LRRC43 LTBP1 LTBP2 LUM LXN MBNL1 ME1 MFGE8 MFSD1 MMP1 MMP14 MMP2 MOXD1 MRAS MSN MSRB2 MSRB3 MXRA8 MYL9 MYLK MYO1B MYOF NABP1 NEXN NFASC NID2 NPAS2 NPHP3 NRP1 NT5E NTN4 OLFM3 OSMR P3H2 P4HA2 PAPSS2 PCDH19 PCYOX1 PDCD1LG2 PDE1C PDGFRA PHYH PLAT PLPP3 PMP22 PON2 PPP2R2B PRRX1 PSG4 PSG5 PTGFR PTGR1 PTPN14 PXDC1 PXDN PYGL QSOX1 RAB3B RBMS2 RBMS3 RBPMS RCN3 RECK RGS4 RHOC RIN2 RND3 ROR2 RRBP1 RUSC2 S100A10 S100A16 S100A3 SAMD9L SCARA3 SCNN1G SELENOM SEMA5A SERPINB2 SERPINB6 SERPINE1 SERPINE2 SERPING1 SERPINH1 SEZ6L SFRP1 SH3BGRL SH3BGRL3 SH3D19 SHC1 SLC16A4 SLC1A1 SLC2A14 SLC2A3 SLC4A4 SLFN11 SMAD3 SP100 SPARC SPATS2L SPOCD1 SPOCK1 SPRED2 SPRY4 SRGN STARD13 STAT1 STK17A STOM SULF1 SYNPO TAGLN TBX4 TCEAL8 TCEAL9 TFF3 TFPI TGFB1 TGFB1I1 TGFBI TGFBR2 THBS1 THY1 TIMP1 TIMP3 TLR4 TMEM184A TMEM200A TMEM45A TMEM45B TMEM47 TMTC1 TNFRSF10D TNFRSF11B TNFSF15 TNS3 TPM1 TPM2 TPM4 TRAM2 TRHDE TRIM22 TRIM55 TRIP10 UACA UBE2E2 UBE2L6 VCAN VCL VDR VEGFC VIM WASF3 WIPI1 WLS WNT5A YAP1 YBX3 ZDHHC22 ZEB1 ZFP36L1 ZNF217

Column: Table6.XLSX-DEG-Gene_Symbol
Genes (51): ACTL6B ADH1B AKR1C1 AKR1C2 ANKRD1 ANO3 APOBEC4 BIRC3 CLC CLDN1 CXADR CXCL5 CYSLTR2 DEUP1 DIRAS3 EPHX1 ESM1 FRY GSDMB HCFC1R1 HEPHL1 HNF4G HSPB7 IL18BP IL32 LIF NFE2L3 NFKB2 OR1L8 OR2T29 P3H2 PHYHIPL PIM1 PKIB PLN PNMA2 RASL11A RASSF2 RELB SELENOW SEMA3D SLC4A5 SPRYD3 TAS2R50 TBXAS1 TMEM244 TNFAIP3 TRIM42 TRIM60 ZGRF1 ZYG11A

Column: Table5.XLSX-DEG-Gene_Symbol
Genes (203): ACSF2 ACTA2 ADAMTSL4 ADARB1 AHNAK2 AKR1C1 AKR1C2 AKR1C3 AMIGO2 AMPD3 AMTN ANK2 ANKEF1 ANKRD29 APCDD1 APOL1 APOL3 AQP1 ASNS AURKB BCAS3 BHLHE40 C9orf57 CALB1 CCDC172 CD24 CD36 CDH12 CEMIP CHAC1 CHRNA3 CKMT1A CLC COCH COL15A1 COL4A1 COL5A1 CORIN CORO2B CRABP2 CRHBP CTXN2 CXCR4 DAB2 DCX DDIAS DDIT4 DEPDC4 DLX5 DMPK DPP4 DRAM1 DRD2 EDNRA EIF4EBP1 ELAVL2 ELAVL3 ELMO1 ELN EPCAM ERBB3 ESRP1 EYA1 F10 F2RL2 FABP7 FAXDC2 FGL2 FLT1 GAS2 GASK1B GLRX GMNC GRIN2A GSTM2 H3C1 H4C1 H4C13 HES1 HEY1 HEY2 HSPB6 HSPB7 IFI44L IFI6 IL13RA2 IL1B IL1RAPL1 IL6 INHBA INSM1 IRAG1 ISL1 ITGA11 ITGB8 JAKMIP2 KCNE1 KCNE4 KCNJ2 KCTD19 KIF15 KIF1C KRT19 LCE2A LCE2C LMNB1 LY86 LYNX1 LYPD1 MAL2 MATN2 MBOAT1 MCM7 MFSD6 MKX MTHFD2 MYCN MYO5B MYO5C NCAM1 NEK10 NEK8 NELL2 NET1 NETO1 NFASC NLGN3 NOBOX NR4A2 OLFM1 OLFM2 OR2T29 OR5B12 OR5K4 OR7G1 P3H1 PBLD PCDH1 PDE5A PGM5 PHGDH PIK3IP1 PLD5 PLEKHG4 PLPPR4 POSTN PPARG PPP1R3C PRAME PRELP PRKCB PRR5L PRUNE2 PSAT1 PTGFR QPRT RASL11A RASSF6 RCC2 RDH10 RDH5 RELN RSPO2 SCG2 SDC2 SEMA3E SESN3 SFRP1 SGCA SGF29 SH3D19 SHMT2 SINHCAF SLC16A4 SLC17A6 SLC19A1 SLC1A4 SLC25A13 SLC48A1 SLC6A9 SLC7A5 SORBS3 SPATA6 SPATA9 SPHK1 STK32B SYNPO TAS2R20 TENT5C TEX9 THSD4 TM4SF4 TMEM217 TP53I11 TPD52 TRAK2 TUBD1 UNC5B UQCC5 VAMP4 XAF1 ZFP14 ZNF846

Column: Table9.XLSX-PPI_nodes_and_edges-node1
Genes (149): ACO1 ACTA2 ACTG2 ADAMTS1 ADAMTS12 AHR AKAP12 ANGPT1 ANPEP ANXA5 ANXA6 ASCL1 AXL BDKRB1 BGN C1S C2CD4A CALD1 CAPN2 CAV1 CAV2 CAVIN1 CCL2 CCN1 CCN2 CCND1 CD44 CD68 CD9 CDH11 CFH CLMP CNN1 CNN2 COL11A1 COL12A1 COL1A1 COL1A2 COL5A1 COL5A2 COL6A1 COL6A2 COL6A3 COPZ2 CPA4 CSRP1 CTSB DAB2 DCBLD1 DCN DKK1 DKK3 DSEL DUSP6 ECM1 EDNRA EFEMP1 EFEMP2 EGFR EGR1 EHD2 ENG ENPP1 ETV4 ETV5 F2RL2 F3 FAP FBLN5 FBN1 FERMT2 FGF2 FGF7 FHL2 FKBP14 FN1 FRZB GABARAPL1 GAS6 GNG12 GPX3 GRIN3A HAS2 HES1 HLA-E IFI16 IFITM1 IFITM2 IFITM3 IGFBP3 IL17RD IL6 IL6ST ITGA2 ITGA3 ITGA5 ITGB1 ITGB5 LAMA2 LMNA LOX LPP LRP1 LTBP1 LUM MMP1 MMP14 MMP2 MSN MYL9 MYLK NPAS2 NRP1 NT5E OSMR P3H2 PDGFRA PLAT PMP22 PTPN14 RECK RHOC ROR2 RRBP1 RUNX1 S100A10 SAMD9L SEMA5A SERPINB2 SERPINE1 SERPINH1 SFRP1 SHC1 SLC16A4 SLC2A14 SMURF2 SPARC STAT1 TAGLN TGFB1 TGFBR2 THBS1 TPM1 TPM2 TPM4 UBE2E2 VIM WLS YAP1

Column: Table9.XLSX-PPI_nodes_and_edges-node2
Genes (155): ACTG2 ADAMTS12 CALD1 CAV1 CAV2 CAVIN1 CCN1 CCN2 CCND1 CD109 CD44 CD68 CD9 CDK14 CFH CLDN1 CNN1 CNN2 COL1A1 COL1A2 COL5A1 COL5A2 COL6A1 COL6A2 COL6A3 DCN DDR2 DKK3 DSEL EFEMP1 EGFR EGR1 ENG EPAS1 F3 FAS FBLN5 FBN1 FGF2 FGF7 FHL2 FN1 FOSL1 FRZB GAS6 GNG12 HACD1 HAS2 HES1 HLA-E HTR3A HTRA1 IFITM1 IFITM2 IFITM3 IGFBP3 IGFBP7 IL17RD IL6 IL6ST IL7R ITGA2 ITGA3 ITGA5 ITGB1 ITGB5 JAM3 KDELR3 LAMA2 LGALS1 LMNA LOX LOXL1 LPAR1 LRP1 LTBP1 LUM LXN MFGE8 MMP1 MMP14 MMP2 MSN MYL9 MYLK MYOF NID2 NRP1 NT5E NTN4 OSMR P3H2 P4HA2 PCYOX1 PDGFRA PLAT PRRX1 PYGL RECK REST RGS4 RHOC RRBP1 RUNX1 S100A10 S100A3 SEMA5A SERPINB2 SERPINB6 SERPINE1 SERPINE2 SERPING1 SERPINH1 SFRP1 SH3BGRL3 SHC1 SLC2A14 SLC2A3 SMURF2 SP100 SPARC SPRY4 SRGN STAT1 TAGLN TFF3 TFPI TGFB1 TGFBI TGFBR2 THBS1 THBS2 THY1 TIMP1 TIMP3 TLR4 TNFRSF11B TPM1 TPM2 TPM4 TRAM2 TRIM22 TRIP10 UBE2E2 UBE2L6 VCAN VCL VEGFC VIM WASF3 WIPI1 WNT5A YAP1 YBX3 ZEB1

Column: Table3.XLSX-DEG-Gene_Symbol
Genes (11): CCDC83 DLX3 EDN2 FGB HAPLN1 ME1 MSX2 OR10T2 PGF RNF133 SMAD6
